Gene lists read by software from the paper's tables and supplementary files (Rummagene). Names were converted to human gene symbols, whatever the organism studied; row order is not kept.

Genes (9): C6, C3, C4A, C9, C2, C12orf57, C5, SUPT20H, C7
Column: 13068_2017_807_MOESM2_ESM.xlsx-S5_Clustering_WT_Δpdr1-Unnamed_10
Caption: by RNA-seq after a 4 h incubation on medium with no carbon source (NoC), **2**  Additional file 2. Supplemental tables S1 – S8. Tables S1 and S2 contain the Venn diagrams of genes that were either 3-fold up- (S1) or down-regulated (S2) in the Δpdr-1 strain compared to the WT. The tables S3 and S4 show the FUNCAT analyses corresponding to the respective Venn diagrams. Table S5 contains the result of the clustering of genes that were either 3-fold up- or down-regulated in the WT and Δpdr-1 strains. In the tables S6 and S7, the results of the in silico PDR-1 binding motif studies (S6) and the corresponding FUNCAT analysis (S7) are presented. Table S8 contains a list of all N. crassa genes used in this work

Paper: PMC5469009
